Paper: PMC11882721
Source: Rummagene, which extracts columns of genes from supplementary tables. Genes are given as human symbols even where the study used another organism, and not in the table's order.

Column: 10519_2025_Article_10216.nxml-Table_3-Human_gene_1
Genes (7): ACVR2A, APLNR, BMAL1, FBXL17, GRIK2, PARVA, PHF2

Column: 10519_2025_Article_10216.nxml-Table_3-Human_gene_2
Genes (8): DRD2, GBE1, LPXN, NRXN1, SIM1, SIPA1L1, SSRP1, UBE3B

Column: 10519_2025_10216_MOESM2_ESM.xlsx-Human_sociability_genes-Supplementary_Table_1
Genes (69): ACVR2A, ADTRP, ANKRD7, APLNR, ASCC3, BCO2, BMAL1, BTBD18, CFTR, CLP1, CNOT12, CNTF, CTNND1, CTTNBP2, DRD2, DTX4, EDN1, ELAVL2, FAM111A, FAM222A, FAR1, FBXL17, GBE1, GLYATL1, GLYATL2, GRIK2, HIVEP1, ISL1, KCTD10, LPXN, MAN2A1, MBD5, MED19, MMAB, MVK, MYO1H, NAA38, NINJ1, NRXN1, OR5AK2, OR5B17, ORC4, P2RX3, PARVA, PATL1, PHACTR1, PHF2, PLET1, PRDM13, PTH, SELENOH, SERPING1, SIM1, SIPA1L1, SLC43A1, SLC71A2, SMIM13, SMTNL1, SSRP1, TIMM10, TMPRSS5, TMX2, TTC12, UBE3B, YPEL4, ZBTB16, ZDHHC5, ZFP91, ZNF484

Column: 10519_2025_10216_MOESM2_ESM.xlsx-C_elegans_orthologs-Supplementary_Table_2
Genes (68): ACVR2A, ADTRP, ANKRD7, APLNR, ASCC3, BCO2, BMAL1, BTBD18, CFTR, CLP1, CNOT12, CNTF, CTNND1, CTTNBP2, DRD2, DTX4, EDN1, ELAVL2, FAM111A, FAM222A, FAR1, FBXL17, GBE1, GLYATL1, GLYATL2, GRIK2, HIVEP1, ISL1, KCTD10, LPXN, MAN2A1, MBD5, MED19, MMAB, MVK, MYO1H, NAA38, NINJ1, NRXN1, OR5AK2, OR5B17, ORC4, P2RX3, PARVA, PATL1, PHACTR1, PHF2, PLET1, PRDM13, PTH, SELENOH, SERPING1, SIM1, SIPA1L1, SLC43A1, SMIM13, SMTNL1, SSRP1, TIMM10, TMPRSS5, TMX2, TTC12, UBE3B, YPEL4, ZBTB16, ZDHHC5, ZFP91, ZNF484

Column: 10519_2025_10216_MOESM2_ESM.xlsx-Interaction_sets_human-Supplementary_Table_3
Genes (51): CAPN8, CBS, CFAP157, CGGBP1, CNOT12, CRY2, DCTN1, DNAH7, DOCK2, DPH5, DUSP10, ERVK3-1, EXOSC7, FADD, H2BC15, HSPH1, IFNGR2, IL10RB, JPT1, KANSL1L, LRRC58, LSM6, LYSMD2, MAPK4, MGAT4B, MICOS10, MRPS18B, NDUFAF2, NR1I2, NUAK1, PCDH7, PDXP, PPARG, PPP1R42, PSMB8, RARRES1, RIMBP2, RIMS1, SEM1, SETD1A, SI, SLC35H1, SLC39A7, SPMIP3, TESC, TLDC2, TRIM51, VPS37D, VPS4B, ZNF317, ZNF521

Column: 10519_2025_10216_MOESM2_ESM.xlsx-Interaction_sets_human-Unnamed_1
Genes (50): AHSP, AMPD3, APOL4, B3GNT5, BCKDHA, C12orf56, C20orf203, CRB1, DNAJC4, DSG4, DYRK2, EIF1B, EIF4B, GARIN6, GFAP, GMFG, GTF2A1L, ITGAM, KRTAP4-8, LPL, MSH6, NECTIN1, NUTM1, OR13C4, OR2H1, OR4C12, OR8D1, PATJ, PNPLA3, PRR20C, PTPN5, RAB4A, RNF213, ROBO1, SETDB2, SHANK1, SMIM11, SMOX, SOX5, SRSF2, ST18, TCP11L1, THAP8, TLE4, TMEM100, WDR12, WDR27, WFDC11, ZNF598, ZNF830

Column: 10519_2025_10216_MOESM2_ESM.xlsx-Interaction_sets_human-Unnamed_2
Genes (50): ADGRG7, AK7, ANKRD63, B3GALT6, CBLN4, CD47, CDC42EP3, CDC42SE1, CDK5RAP3, CHD4, CSGALNACT1, CSRNP2, CTSK, DCAF4, DCDC2B, EFCAB5, ELOA, FFAR4, H2AC17, HACE1, HIC1, HOXB4, HPS6, HSD17B7, ISLR, LDAH, MBOAT4, MICAL1, MRPL51, MTHFD2, MTMR12, NPRL2, P2RX7, PCBP2, PLSCR4, PLXNA1, PRLH, PTGDR, PTPRN, SLITRK6, SPEN, SPRTN, SSMEM1, TEX36, TPCN2, WDFY4, YPEL3, YWHAG, ZNF708, ZNF837

Column: 10519_2025_10216_MOESM2_ESM.xlsx-Interaction_sets_human-Unnamed_3
Genes (50): ABCC10, ACVR2B, ANKRD37, BATF3, CAB39, CASP8AP2, CBLB, CHRNA9, COLGALT2, CTRB2, DCSTAMP, DENND10, EEF1A2, EVA1A, FITM2, GABRA1, GDF11, GZMB, IFNA17, LCN10, MC2R, MED18, MMP27, NDUFS1, OR51I1, OSBPL10, OTOF, PCDHA2, PLA2G2C, POGLUT3, POLR3D, PRKAR1B, PRKG2, PXMP4, RGS11, RPL34, SLAIN1, SLC35A5, SOBP, SYNJ2BP, TBC1D10A, TC2N, TEX29, TMEM121B, TRIM50, TSSK4, UROD, VAMP5, WDR74, ZNF836

Column: 10519_2025_10216_MOESM2_ESM.xlsx-Interaction_sets_human-Unnamed_4
Genes (50): ABI1, ADAMTSL5, ANXA4, ATP9B, BUD31, CA1, CD300LD, CETP, CNTNAP3B, CSNK1G1, EQTN, FUT5, GSC2, H1-3, HACL2, HAUS4, KIR2DL4, LGALS14, LGALS7B, LRRN4, LYNX1, MAEL, NCOR1, NFRKB, OR13D1, OS9, PLET1, PRF1, PTBP1, QPCTL, RIPPLY3, RNF41, S100A7, SCARB2, SGCD, SIGLEC8, SLC25A10, SLCO2B1, SLFN14, SOX15, SRSF3, SSR2, STMN4, TEX19, TKFC, TMEM190, TSGA13, VMAC, XRN1, ZBTB25

Column: 10519_2025_10216_MOESM2_ESM.xlsx-Interaction_sets_human-Unnamed_5
Genes (49): AEBP2, ALKBH8, AP5B1, BBS9, CARM1, CCDC126, CELSR3, DNASE2, ELP5, EPOP, EXT2, FAM162A, GKN2, GTF2IRD2B, H2AC19, HIRIP3, LRP6, LYN, MAP4K4, MAPK12, OR51A7, OR9I1, P3H2, PJA2, PLRG1, PTBP1, RAD51AP2, REL, RNASE10, RNF4, RPS6KB1, SLC1A5, SNAP23, SOX1, SRR, SYNRG, TBKBP1, TIFAB, TIMM29, TNF, TUBB1, USP17L23, USP19, USP7, WDR33, XPO4, ZNF48, ZNF699, ZNF775

Column: 10519_2025_10216_MOESM2_ESM.xlsx-Interaction_sets_human-Unnamed_6
Genes (50): BET1L, BRDT, BTG1, BTN3A3, CCDC141, CD38, CMTM2, CRYGD, DEFB107B, DLEU7, DYNC2I2, FIBP, GADD45GIP1, GCSH, GNAT1, GNG7, GSX2, HES4, ISG20, IYD, KMT5B, LCLAT1, MAPKAPK5, MIER3, MUC4, MYMK, NPIPA1, OCLN, OR9G4, OST4, PANK1, PCID2, PIGN, PIGU, PIP5K1A, PLIN4, POLR3C, RAB12, REV1, RGS17, RP1, RPP25, SLC37A4, SORBS3, TBL1XR1, TCTN3, TMX4, TNFSF10, UBA3, ZNG1A

Column: 10519_2025_10216_MOESM2_ESM.xlsx-Interaction_sets_human-Unnamed_7
Genes (50): ACSM6, AQP7, C1QL3, C1orf162, CIAO3, EBI3, ECI2, EDEM3, FNBP1, FOXO6, GLE1, GPR137B, IGFL4, KCNN2, KCTD15, KDM5A, KLHL42, KLK12, KPNA4, LAMP3, LCT, LDHD, MAST2, MEI4, MTCL3, NAA25, NDUFA13, NNT, NUMB, OR4C3, PATL2, RANBP10, RASSF9, RBM12, RFPL1, RORC, SBDS, SLC15A1, SLIT1, SNAP91, THOC7, TIGD3, TMEM11, TMEM132E, U2SURP, WNT2B, ZFAND1, ZMYM2, ZNF354C, ZSCAN21

Column: 10519_2025_10216_MOESM2_ESM.xlsx-Interaction_sets_human-Unnamed_8
Genes (50): ABCF3, ADAMTS15, ARHGEF7, ASB13, ATP2B4, C8B, CCDC88B, CDHR1, CHCT1, CHST15, EBI3, EXTL1, FNBP1, GRIN3B, HLA-DRA, ING1, ITIH1, JAK3, KLK11, LRRC4, LRRFIP2, LRRN4CL, MEI4, MT3, NAT14, NCBP2AS2, NCF2, NIPSNAP2, NR0B2, PIGBOS1, PPP1R14D, PRRT4, RFPL1, RPS19, SBDS, SH2D5, SLC5A9, SNAP91, SRD5A3, STIM1, TAC4, TACC1, TINCR, TRPC3, VARS1, VEGFC, VTN, WNT10A, ZNF593, ZNF695

Column: 10519_2025_10216_MOESM2_ESM.xlsx-Interaction_sets_human-Unnamed_9
Genes (50): AEN, AHR, AK1, AKR1D1, ALDH9A1, AP5B1, BHLHE22, CAMKMT, CANT1, CNIH1, CNTLN, CORO7-PAM16, CPNE6, DNAJC15, EBF2, ENTPD5, FOXD4L1, GALNTL5, GET4, GRB2, GSAP, IFT56, IGLL5, ITGB3BP, KRTAP5-3, LACTB, MED20, MESD, MIER3, NAP1L5, PFDN4, PLXNC1, POU4F1, RAB40B, RDH13, SAMHD1, SETSIP, SFTPC, SLC2A8, SPIC, STARD9, TM9SF1, TMPRSS3, TYRO3, UBE2I, UGT1A4, USP20, VNN2, WIPF2, ZNF610

Column: 10519_2025_10216_MOESM2_ESM.xlsx-Interaction_sets_human-Unnamed_10
Genes (50): ACVR2A, ADTRP, APLNR, ASCC3, BCO2, BMAL1, CFTR, CLP1, CTNND1, CTTNBP2, DRD2, ELAVL2, FAR1, FBXL17, GBE1, GLYATL1, GLYATL2, GRIK2, HIVEP1, ISL1, KCTD10, LPXN, MAN2A1, MED19, MMAB, MVK, MYO1H, NAA38, NRXN1, OR5AK2, OR5B17, PARVA, PATL1, PHACTR1, PHF2, SERPING1, SIM1, SIPA1L1, SLC71A2, SMTNL1, SSRP1, TIMM10, TMPRSS5, TMX2, TTC12, UBE3B, YPEL4, ZBTB16, ZDHHC5, ZNF484

Column: 10519_2025_10216_MOESM2_ESM.xlsx-Interaction_sets_human-Unnamed_12
Genes (18): BRAT1, C2orf68, CAMLG, CIART, DPP8, FAM50B, GTF2IRD2B, HOXD3, IQCC, MGAT4D, NAGLU, ORM1, OSBPL6, PDZK1IP1, PFDN5, SAFB, SYT14, VCAM1

Column: 10519_2025_10216_MOESM2_ESM.xlsx-Interaction_sets_human-Unnamed_13
Genes (19): ANKEF1, BCAN, CC2D2B, CCDC197, CERS4, CFAP44, EMP3, GTF2B, HMGN3, KCNK4, MYO19, PCDHGB3, REG3G, RHBDD2, SERPINA1, SERPINC1, SOWAHA, ST8SIA3, SVIL

Column: 10519_2025_10216_MOESM2_ESM.xlsx-Interaction_sets_human-Unnamed_14
Genes (19): ADAMTS6, ANKMY1, ARLN, CD1A, CDK2, CDK4, CELF3, CLEC18C, CNTNAP1, COX11, DNM1, ESPL1, IDH3A, IWS1, LRCH3, MEIOSIN, MS4A14, RMND1, RTN3

Column: 10519_2025_10216_MOESM2_ESM.xlsx-Interaction_sets_human-Unnamed_15
Genes (19): ARPC2, BMERB1, C19orf81, CLDN9, CYP26B1, EEF1G, FAU, FKBP11, HMOX2, INO80E, KRTAP10-12, NUDT4, PDK4, PPP6C, PSRC1, SPATA31A5, STRIP1, SVOP, ZNF184

Column: 10519_2025_10216_MOESM2_ESM.xlsx-Interaction_sets_human-Unnamed_16
Genes (19): ADAR, CCDC169-SOHLH2, CD1D, DDX10, FAM3D, GPR161, HOXC4, MBD2, MRPL30, NOXA1, PDLIM4, PTCRA, RASGRF1, RND2, RYR3, TIMMDC1, TMEM14B, TMEM86A, ZFAND2A

Column: 10519_2025_10216_MOESM2_ESM.xlsx-Interaction_sets_human-Unnamed_17
Genes (19): CD69, CERKL, EFCAB6, ENY2, EPCIP, GAA, MTF1, MTR, OR13C5, PRTFDC1, PSMA1, RCBTB1, SCUBE2, TEC, THOP1, TJP1, TMEM230, WWOX, ZBTB20

Column: 10519_2025_10216_MOESM2_ESM.xlsx-Interaction_sets_human-Unnamed_18
Genes (19): ABCB9, ARB2A, CFAP54, CREB3L3, DSC1, EMX2, FMN1, HTR2A, KCNJ1, KDELR2, KLF13, NCMAP, PRR29, PRUNE1, SLC2A6, TMEM52, UBTD2, ZMPSTE24, ZSWIM8

Column: 10519_2025_10216_MOESM2_ESM.xlsx-Interaction_sets_human-Unnamed_19
Genes (19): ADGRA3, ATP7B, BUD23, CC2D2A, CCDC59, CD86, DEFB135, DISP1, DOCK6, GATA3, HMG20B, KAT2B, LAG3, MEIKIN, PNPLA2, POLR1A, RHD, SLC16A8, ZNF3

Column: 10519_2025_10216_MOESM2_ESM.xlsx-Interaction_sets_human-Unnamed_20
Genes (19): ADAM32, AP2B1, C1RL, COG6, CST11, DAPL1, FKBP6, FOS, RALA, SBDS, SCAMP3, SMIM35, SOAT1, SPRING1, STOML3, TAS2R41, TSPAN2, ULK3, UPF1

Column: 10519_2025_10216_MOESM2_ESM.xlsx-Interaction_sets_human-Unnamed_21
Genes (19): AGAP1, AGAP6, BCL11A, C11orf58, CILP2, DNAJC12, GTF3C4, HIBADH, IGF2, IL17RE, KANSL1, LRRC19, MYH15, PTPDC1, SAAL1, SWT1, TPD52L2, UGCG, XPO1

Column: 10519_2025_10216_MOESM2_ESM.xlsx-Interaction_sets_human-Unnamed_22
Genes (19): ANKRD7, BTBD18, CNOT12, CNTF, DTX4, EDN1, FAM111A, FAM222A, MBD5, NINJ1, ORC4, P2RX3, PLET1, PRDM13, PTH, SELENOH, SLC43A1, SMIM13, ZFP91
